Paper: PMC11644292
Source: Rummagene, which extracts columns of genes from supplementary tables. Genes are given as human symbols even where the study used another organism, and not in the table's order.

Column: polymers-16-03422.nxml-Table_2-Unnamed_0; polymers-16-03422.nxml-Table_3-Formulations; polymers-16-03422.nxml-Table_4-Unnamed_0
Genes (7): F2, F8, ATP5PF, F7, F3, F9, F5
